Source: Rummagene, which extracts columns of genes from supplementary tables. Genes are given as human symbols even where the study used another organism, and not in the table's order.

Genes (952): NKD2 GDF11 LONP2 FAM110D PRR15 EMSY MERTK TRPM1 THSD4 SLC25A1 TPCN2 LGTN BMERB1 IGFBP6 ENPEP PCP4L1 GATAD2A COLEC12 CXXC5 PBX1 CMTM2 PRR14L ZBTB20 HOXD4 USP36 TLR3 BET1 CD48 DOT1L TMEM170B MAN1C1 PAX5 KRT9 POLE2 MAFA RGMB TNRC18 GALNT18 GCFC2 SLC30A3 MAD2L1 NLRC4 ERGIC1 OR10G8 ITGA11 TAOK1 RPL24 KGD4 MICAL2 SLFN5 FSTL3 IGF2R SBF1 DPY19L1 SNTG1 DYNC2I1 NTMT1 KRT82 DEF6 INO80 ZCCHC3 TTLL8 FUNDC1 PDZK1IP1 CSMD2 NEGR1 GPR19 RBM25 SLC9D1 GNA12 ELOVL4 PDYN ATR PRSS22 SIGLEC5 FEM1B EXTL3 S1PR4 SLC6A11 GALNTL6 ALCAM LMF1 IGF2BP3 EGR2 HHIP SHISA5 PLA2G4D NMU PIGH CEP112 TMEM114 ACAP1 HIVEP2 LYRM9 MOSPD1 KRT83 ASAP1 DOCK4 ATAD3B NECAB1 TMEM63B OSBP2 LYSMD4 PEBP4 SH2B2 GAPDH MTCL3 CGAS LPCAT1 LARP1B FAM107B ACSS3 PKDCC NSMCE1 MINDY3 PRR14 CEP20 NKAIN4 PRKD1 SIGLEC14 CCND2 GRIK5 CBS FAM110C WSCD2 KNDC1 SFMBT2 LCN9 ZNF775 ZNF253 PCNX2 HLA-DQB1 SMNDC1 B2M CASKIN1 FZD7 NOTCH1 WDTC1 SLC30A6 PHF20 STMN3 SLITRK4 GPATCH3 SCNN1B SORCS3 BMP3 SHQ1 MAP3K9 ZNF485 PRKCH EXOC2 ZNF84 PIK3R4 CLN8 FRG2C PHYKPL ALPK3 COL1A1 MAGI2 ANO9 DAB1 KCNG2 CCDC125 MRPL3 TP73 CDHR2 TBC1D9 HOXA7 CA13 TMEM263 DENND4B MAJIN POGK MACF1 SHISAL2B MACC1 PDE4C TENM4 ATAT1 ERO1B H2BC26 SMAD4 ENPP7 IRX6 GTF2H4 FAM181B LAMA1 TGM7 TENT5D LSAMP GPR50 KLHL22 SNORC FBXL2 GABRD ZBTB46 SLC6A3 TOB2 PEX14 C19orf25 PTPRE ADAMTS20 FOXK2 HLA-DRB1 POM121 SHCBP1 MIXL1 FN3KRP CAPN1 ERCC6 ZNF215 GALNT9 ZNF559 SIPA1 NXN CPSF6 ELMO1 WDR90 ANKH ANKRD37 RALGAPB TAP1 DEMA1 GLS SPIDR TTC28 PDE7B TRIM8 ADCY3 ZC3H11D VWC2 ZNF554 EDC4 BPI SLC30A10 IRF1 AP3B1 RBFA MAGEB3 FICD CNGB1 HID1 TTLL10 SORCS2 DENND5A CDH13 MCPH1 SEC14L5 INO80B BCL6 MYO16 EFHC2 IQCH CRADD KIF3C GAGE2A FBF1 TSKS ADRB3 HSPA12A SETD7 OR5D16 HDX GAS2L2 TASOR ZNF721 INTS1 BRPF3 HERPUD2 DLST SERINC2 HPS6 CCDC14 NSG2 UNC13A SURF4 SLC12A8 RAB27B KDM4B RASA3 TPPP DNAJC6 SLC6A18 ANP32B NLGN1 GATA4 DLGAP2 JAZF1 RAI1 NUS1 TUBB2B C12orf71 NHLRC1 SSU72 ZNF76 HEG1 CYP46A1 LHX4 MCOLN2 CDKAL1 GRN C3orf49 DNAH7 CNN1 KCTD16 TBX4 MANEA CLDN3 CMTM6 PRDM2 BAHCC1 LRRC47 AGO4 KRTAP24-1 TMEM209 PDZD4 FCGBP EIF3D EIF3A CD160 SLC25A31 TMEM132B PHACTR1 DRGX SPSB1 CCDC27 ATF1 TLN2 CDK6 SAP18 DDN RP1L1 EBF3 CCDC146 BTAF1 INTS11 CCDC134 MLLT6 GBF1 HERC2 TERF2 DNAH8 HAVCR2 GRHL1 MCF2L2 GOLGA3 OSBPL1A ZSCAN1 CHD7 MXRA5 PER3 CEBPD CYP2U1 MICA JAKMIP3 CLCA2 SND1 RNF6 CCSER2 WWP1 EEF1A2 GPR135 GOLPH3L MBD3 SLC16A12 BNIP3 KLHDC4 SOWAHD ARL4C CFAP91 CLBA1 GSG1L FAXDC2 CASD1 AKNAD1 BIRC6 TLL2 NELFA FAM32A STAMBPL1 COL9A3 CACNA1E TNNI3 MTMR4 ANKRD26 DPM2 PYROXD2 GIPR TBX15 PCSK2 RBBP9 RIIAD1 RNF4 PABPC1 LPCAT4 RYBP FOXN3 SLC35E2B MAP7D3 ANO8 CILP2 ZNF878 CAVIN1 HAUS5 CX3CL1 GRAPL PHF13 PF4V1 ASB2 SLBP OPN3 DLGAP1 SYTL2 SDR42E1 VOPP1 RSPO1 TUBA3E HMGB1 NUBPL DNAH5 EFR3B FGF19 GCN1 EHD4 ESS2 PAGE2 TRIM15 HCAR1 CCDC17 NEO1 FAM53A PXK TM9SF3 RPS10 MTNR1B CES4A MALL HLX ST8SIA5 G2E3 HNRNPUL1 NUP210 KIAA1549L CHRM1 CDH23 SPACA3 QPCT GALNT2 BTNL2 NEFL ADGRD1 SPMAP1 MAMSTR CXorf38 DSCAM JSRP1 ITPKA DISP2 PLPPR1 ZNF563 CLMP CSRNP2 ZBTB38 MXD1 DDX3X TINAGL1 PDZRN3 TRNT1 DLG3 EID2 SVIL ALKBH4 NFE2L3 OLFML2B LRRC74A SOX8 CEACAM16 MYL6B RIF1 WFIKKN2 TRIB3 ELL2 KIF19 HECW1 DBF4B ZNF79 GAREM2 ISM1 PIP5K1C ATP9B TTC32 EPN3 VGLL4 DUOX2 FAM171A2 PPIA KBTBD11 UBE2N PI4K2B TXNL4A CAND1 CCDC117 ZNF594 ZBTB39 NTPCR CPXM1 SESN3 NUDCD3 STK25 ZDHHC12 GMDS FRMD4B RHEB MGST3 ATP1B2 GUCY1B1 RNF222 PYCR2 STPG2 TSBP1 GABRB1 RAB40C SPTBN4 ZNF487 CENPV CLEC3B OR1M1 XKR4 SLC4A1 REEP3 NINL ZNF776 AP1G2 VEGFC UNKL NDUFC1 NDP SIPA1L3 DNER TSNARE1 PEX5L SOSTDC1 TBC1D22A RALGAPA2 TRIM65 NOTUM EPS8L2 SUZ12 BMP7 HPCAL1 DGKI MTERF1 CDCA8 AMDHD1 FKBP5 RAVER1 SMYD2 SPATA3 EXOC3L4 FER1L6 THBS1 RAP2C HLA-DPB1 PCNX1 HSD17B4 FOXB2 NEK7 MYRF KCNH4 DYNC1LI1 TMEM9 GATAD2B UBE2V2 PHLDB3 SRD5A1 PGBD5 SCN2B GDE1 ZFP1 AMPD3 NECTIN4 APOE CYTH3 ZNF672 HMHB1 AP5Z1 CELSR2 SH3BP4 UNC5A KCNG4 ZFPM1 HSPA13 ZIC5 NID2 ARHGEF18 KANK2 TTF2 FAM187B KHDRBS2 IMPG1 DDIT4 ERP27 COQ3 PSMD14 ZNF8 RIN3 WNT7B OBI1 PTH1R CIT L3MBTL4 KXD1 ENPP6 ZHX2 UNC5D TES CHSY1 KATNAL2 ACE ESCO1 NDUFV2 CHMP4B DNAJB13 DGKZ GRTP1 CHRNB4 MICALL2 SPTA1 SSX7 RABGEF1 ADAMTS16 EHMT1 KLHL29 EDEM3 ZNF766 SNX29 LRFN1 NDUFA10 MED9 ATG2B PCYT1B FAM161A DPYD TAMM41 PTGER4 TBCD CEP97 MYH3 TAS1R3 RCAN2 PLEKHA2 HSDL2 C3 EEIG2 ALDH1L1 IGSF9B LIN37 GINS2 TRIM25 RORA RRM1 ATP8A2 RINL ZNF862 REXO1 ADAMTSL3 SLC35F3 ACTB PDXK STK11 ELOVL1 SYT5 RBFOX3 JAKMIP2 NUTM2A ZIC2 TMEM243 KCTD11 CT83 DLX2 ADCK2 RBM26 SLC45A3 BAZ1B TBC1D10B ATP10A MVB12A SALL3 KCNA2 EXOC3L2 RGS22 CDHR1 ELOVL2 CNNM4 TSLIG2 RPS27L SLC2A1 SEC24A UBL3 PCYOX1 ESRRA TMEM50B SDC4 QTGAL SNRPA1 PRR7 TFAP2B TWSG1 KLHDC7B GNA14 TRIM52 DGCR2 ADARB2 STX7 TEKTL1 B3GNT2 EAPP MX2 MGAT4A SCAP PEX11G NKX6-1 VWA5B2 ZNF91 ASPG PAX6 ZDHHC22 MLXIP MTOR DYNC2I2 KCNAB3 NCAM2 NADK NKX2-4 VWA3B SHANK2 PSMC3 BMP8A PPP3CC HSBP1 ARHGAP12 RFC1 MIS18BP1 KCNN1 MSTO1 ECH1 IL12A MYCT1 PARM1 CDC42EP2 DIS3L2 ACTR3 COL4A2 NTF4 MAML2 ANKRD29 GFOD1 NKTR PSMB10 ABHD5 ZNF793 ICAM5 TGM6 DUSP29 ARX AQP11 LMAN1L KCNT1 BRF2 ZMYM4 CLMN DNAH17 TESK1 SCTR CAPZA2 KIAA0319L QSOX2 H2AC16 ARGLU1 TAAR5 TMF1 UBE2Q1 AHRR CACNA1F ATOH1 HOXB9 LPIN1 RASL11A DYNC1H1 TRAK1 KDM4A PRKAG2 MAP2K4 TAF7 UBXN10 EIF4EBP2 CFAP36 OBP2B DCP2 STK10 ZCCHC2 CTRB2 GTPBP4 YPEL1 MACROD1 PRKCG CCDC33 ADAMTS9 ZMIZ2 H4C8 CCDC28A CNIH4 HDAC4 LIG1 UXS1 C1orf159 KLHL17 ZFR2 DDX5 PRRT1 GEMIN4 OBSCN SH3RF2 ZC3H12C PFN3 ABHD6 PRMT9 DPF3 TGOLN2 TAF4 HTRA3 VDAC1 TTC9B MANF PRRC2C ERCC3 POLR2H FARP1 EIPR1 NATD1 OR7A17 SOCS1 TBR1 PROZ BCL3 EML5 DPPA3 WNK4 LMBR1 ZFHX4 ARMC7 SIK1 PPP1R2B APOC2 SLC25A41 LRRC56 AOAH USP19 RAN CNTN4 PRXL2B ZFPM2 TENT5C WNK2 PRTN3 MMP24 TBXT LRRC8B PIGM ACAT2 ZNF232 LRRC4B BCAS2 RPS6KA2 CHSY3 FOS ZNF444 STMN2 DIPK1C ZNF841 SPSB4 VSIG10L KDF1 TRIB1 E2F2 TMEM37 OR8B12 NR2F6 SCAF1 NFIX SCN8A RAB11FIP5 LRWD1 CUL3 ZNF335 FDX2 FBXO6 GLDN TCERG1L TMPRSS11E XXYLT1 SRP14 RNF145 LAMC1 CREB5 PPP2R1A ATP8B4 POPDC3 CDC42EP1 RNF130 SKI KRTAP21-1 RPL22L1 PRPH TTC7B AP2A2 DSG3 TRIM31 BRSK2 GSC PIK3CD PPP1R2 USP29 MED6 PLBD1 TFAP4 TMEM266 GTPBP1 FZD9 RILP SRCIN1 ZNF362 ARHGEF3 ANGPT1 CHCT1 TAF8 PTPRZ1 EEF2 GCAT SLC16A10 PREX1 DCAF12L2 DISP3 GOLGB1 GNB1 CDH4 ADGRB1 SNTB1 ASB18 SPAG5 NFIL3 ZBTB42
Column: srep17788-s2.xls-Sheet1-Unnamed_22
Caption: Supplementary Dataset 1

Genes (57): ICAM5 POMGNT1 ACBD4 SLC67A1 GRIK5 PFN3 NAF1 CSMD2 FZD9 PGBD5 ARX LTK CX3CL1 BRSK2 KREMEN2 MACROD1 SCN2B PARVG SHANK2 LHX3 LYRM4 RGMB PEX5L ZSCAN18 TUBB2B BTG3 GFOD1 TMEM171 GALNT2 TBC1D9 PPP1R17 KCTD11 ATOH1 SH2B2 SND1 AQP11 KHDRBS2 SERINC2 NHLRC1 IRF1 CFAP91 DNER DRD2 TBX4 MAD1L1 TNIP2 CHRNB4 GUCY1B1 TRAPPC9 COL1A1 TBC1D10B EIF4EBP2 KCNAB3 NINL ZMYND15 MELTF ELOVL2
Column: srep17788-s3.xls-Sheet1-A_novel_strategy_for_forensic_age_prediction_by_DNA_methylation_and_support_vector_regression_model
Caption: Supplementary Dataset 2

Paper: PMC4669521
